Paper: PMC10015890 (part 2 of 2)
Gene lists read by software from the paper's tables and supplementary files (Rummagene). Names were converted to human gene symbols, whatever the organism studied; row order is not kept.

Column: ADVS-10-2204177-s001.xlsx-senescence_related_gene_sets-Pribluda_SENESCENCE_INFLAMMATORY_GENES
Caption: Supplemental Table 6  Click here for additional data file
Genes (101): IFIT1, IL15, TNFRSF10B, IGF1, IL7, CXCL3, CD40, ITPKA, IQGAP2, GMFG, MX2, IFITM3, IGFBP5, ITGA2, BHLHE40, USP18, CDKN1A, MAPK11, TIMP2, IGFBP4, ATF5, NXN, CCL20, PLA2G2A, ICAM1, CXCL8, TLR2, IFIT2, HIF3A, IGF2BP1, NIBAN1, IL6, ETS1, PIGF, CD9, CD55, RUNX1, OAS2, OLR1, IL1RN, SLC7A11, ETV5, FAIM2, REL, FAS, LPO, CDKN2B, IL13, OAS3, SOX4, CXCL5, TIRAP, IGF2R, IL1B, IL36G, HAMP, CDKN1B, IFIT3, SERPINE1, XAF1, TGFB1, MX1, CXCL2, TNIP2, ETS2, SOX17, CSF2RB, CCDC33, TNFRSF19, ATF4, ID1, IGFBP6, JUN, CXCL1, PLA2G2F, RPS6KA5, PECAM1, MSX2, AXL, TNFRSF8, PTGES, WWC2, HGF, CD276, CD14, PHLDA1, GEM, CCL3, CSF2, CPE, CERS3, MIF, CXCL9, IL1A, CPA2, IGFBP3, CXCL10, IGFBP1, ANG, PRSS22, IGFBP7

Column: ADVS-10-2204177-s001.xlsx-senescence_related_gene_sets-FRIDMAN_SENESCENCE_DN
Caption: Supplemental Table 6  Click here for additional data file
Genes (12): CCNB1, CDC25B, LAMA1, LDB2, BMI1, E2F4, CCN4, ALDH1A1, COL3A1, EGR1, ID1, MARCKS

Column: ADVS-10-2204177-s001.xlsx-senescence_related_gene_sets-FRIDMAN_SENESCENCE_UP
Caption: Supplemental Table 6  Click here for additional data file
Genes (77): SPARC, PEA15, IRF7, CXCL14, OPTN, THBS1, RAB13, TNFAIP3, CDKN2D, IRF5, TES, ISG15, HTATIP2, RAB5B, MDM2, CCN2, MAP2K3, CDKN2B, TFAP2A, STAT1, RABGGTA, RAC1, IGFBP4, NME2, CDKN2A, CLTB, RHOB, SERPINE1, RGL2, IGFBP3, IGSF3, TNFAIP2, TSPYL5, IGFBP7, EIF2S2, CD44, CYP1B1, ESM1, IGFBP6, IGFBP5, CCND1, HBS1L, CDKN1A, ALDH1A3, TP53, S100A11, TGFB1I1, CDKN1C, IGFBP2, GUK1, NRG1, IFNG, MAP1LC3B, COL1A2, SERPINB2, RAB31, RBL2, IGFBP1, SMPD1, ING1, NDN, GSN, RRAS, CITED2, CREG1, SOD1, HPS5, FILIP1L, HSPA2, VIM, SMURF2, CRYAB, MMP1, FN1, IFI16, AOPEP, F3

Column: ADVS-10-2204177-s001.xlsx-stemness_related_gene_sets-Stem_cell_gene_set_Palmer_et_al_2012
Caption: Supplemental Table 6  Click here for additional data file
Genes (176): IGF2BP1, DLGAP5, NREP, RARS2, KIF11, TET1, AUNIP, DNMT3B, SMARCC2, SNRPD3, CD53, DHX15, BMPR1A, CENPI, FGF2, HDX, HTR7, TM2D2, HLA-DRB5, GDF3, MTREX, RARS1, IL10RA, RRAS2, PUM3, MSH6, RTRAF, HMGA2, CMBL, GIMAP1, CTSH, DEPDC1B, SMIM20, CCNA2, HESX1, SLC24A1, DCUN1D5, SLC25A3, MRPL3, GPR176, HLA-DQA1, MIS18A, CDH6, H4C3, ASCC3, DACT1, NDC80, SAMM50, IARS1, SOHLH2, TNFSF10, DIMT1, PTPRC, DPH3, ALX1, FZD2, SEC11A, BBS9, TRIM24, MED20, CCL26, HAUS1, RAB3B, RCSD1, AFTPH, KIF7, CCDC90B, MYCN, CDC25A, ZBTB20, CHEK2, UGGT2, GIMAP8, SNX8, DDX1, PILRB, SIRAL1, ARRB2, HAT1, PLRG1, RPF2, MLLT6, MXI1, TEX10, RSAD2, GBE1, RAD1, CCNB1, GIMAP6, MMADHC, UBXN2A, BCAT1, DTD1, ARMCX2, OSTC, UBE2K, NMNAT2, TSHZ2, ATP11C, HLA-DPA1, UTP6, MCM10, MS4A7, BOD1, ROR1, XPOT, GIMAP5, POGLUT2, IPO5, KIF23, MCM4, TBC1D16, SKP2, HAUS6, ICMT, TMEM273, ARHGDIB, ARMC9, FST, GIMAP7, ACTRT3, TRPC4, MTHFD2, SPDL1, CENPE, CDC123, EIF2AK4, NUSAP1, PDHB, MCM6, KMT2C, EIF2B3, KIF20A, XXYLT1, ADH5, PFAS, PDE4C, PLAA, ORC1, C14orf119, APLP1, CCNG1, TRNT1, NPR3, HDAC2, PECAM1, CENPH, HLA-DMB, PRIM1, GPX8, DIAPH3, MSH2, SAT1, RGCC, MTHFD1L, BUB1B, CPSF3, HAS2, CTSS, INHBE, TBCE, ZKSCAN7, FANCB, BCKDHB, ERCC2, RIOK2, XRCC5, GNL2, ABCG1, CCR1, POLE2, LIN28B, PAICS, JUNB, FYB1, TARDBP

Column: ADVS-10-2204177-s001.xlsx-stemness_related_gene_sets-RAMALHO_STEMNESS_UP
Caption: Supplemental Table 6  Click here for additional data file
Genes (196): SEC23IP, IARS1, LAPTM4B, LIG3, ELOVL6, DPH5, MAP4K3, SMARCAD1, CRTAP, RNF138, ZNF639, FASTKD5, TARS2, LAPTM4A, FHL1, PPP2R1B, WDR43, PCF11, PTPN2, ERCC5, MRPS10, YES1, GLO1, UPP1, DCTPP1, FYRD1, UBE2T, MDFIC, USP9X, TRIP6, RASA1, RAB18, PRPSAP1, PRPF6, ZNF213, ARCN1, BPNT2, XPOT, YAP1, PLA2G6, LIMA1, COPRS, YWHAH, ACAT2, RCN1, KIF2A, FKBP11, ZMYM4, RAD23B, TEAD2, GAS2, NOPCHAP1, SMAD1, LSM2, RCL1, MRPL17, CHD1, MED23, GFER, WDR55, MTMR10, GARS1, ARIH1, ZFX, MPDU1, CDK2AP1, ADAM9, MRPS2, F2R, PSMD12, DICER1, TGIF2-RAB5IF, PPIC, RIMOC1, PIGX, MDFI, ACADM, EIF3J, SLC38A2, IARS2, CENPC, MARCHF7, BYSL, XPO1, MRPL34, ROCK2, LSG1, TOM1L1, RSRC2, SNX12, NDUFAF4, FKBP9, RNFT1, LAS1L, BLZF1, SAPCD1, TJP1, RIDA, NIFK, ZZZ3, EIF4EBP1, SEC23A, CWC22, ZNF101, FBXO38, ELP2, STAM, STXBP3, DNAJB6, GCAT, RPUSD4, CTBP2, SRSF6, ITGA6, FCF1, TXNDC9, GNL2, PHTF2, MRPL45, RPL22, RNF145, TGS1, SNRPC, GRWD1, ALDH7A1, ZMAT3, RSL1D1, GAB1, GCLM, GCSH, TXNRD1, EPRS1, ZNF644, FBXO8, MRPS31, ESF1, LRRC58, RNF4, SLC4A7, RABGGTB, RYK, ZNF281, ITGB1, BACH1, SOCS2, XRCC5, COPS7A, YWHAB, COPS4, GSTA1, SLC7A6, MPHOSPH10, PDCD2, CTTN, SRSF3, KRAS, FASTKD4, GHR, UMPS, PKD2, PAFAH2, NUP35, ZCCHC10, ABCB1, CPXM1, JAGN1, TBC1D15, ZC3H14, USP10, KCNAB3, PLS3, TCEAL9, PPA1, DTYMK, ANKRD17, CDKN1A, UTP20, URI1, RRN3, KANK3, PPP1R2, RARS2, MTERF3, EIF4G2, SMAD2, SH3D19, NOP58, PSMD11, UTP4, RPP14, TMEM183A, PEX7, GANAB, SUCLG2, CCND1, GNB1

Column: ADVS-10-2204177-s001.xlsx-stemness_related_gene_sets-Stemness_signature_Alex_Miranda_et_al_2019
Caption: Supplemental Table 6  Click here for additional data file
Genes (107): GNL2, RAB3B, EIF2B3, PDHB, MTHFD1L, ARMCX2, DACT1, DPH3, SNRPD3, ALX1, DTD1, HESX1, TRIM24, MSH6, TRPC4, SLC25A3, INHBE, PLRG1, DCUN1D5, TEX10, HAT1, CCL26, BMPR1A, FZD2, IARS1, XPOT, ERCC2, ICMT, HDAC2, EIF2AK4, HAS2, RARS1, TM2D2, HAUS6, RARS2, ROR1, GPX8, BBS9, KIF7, MTREX, ATP11C, HTR7, ARMC9, LIN28B, RAD1, PAICS, DIMT1, ADH5, CPSF3, MIS18A, DNMT3B, MRPL3, GPR176, SIRAL1, ACTRT3, IPO5, DLGAP5, HMGA2, HDX, GDF3, MED20, OSTC, HAUS1, C14orf119, XXYLT1, ASCC3, UTP6, RIOK2, RPF2, SAMM50, UGGT2, SOHLH2, MTHFD2, XRCC5, FST, TRNT1, DDX1, ORC1, APLP1, GBE1, DIAPH3, CENPH, KIF20A, CDH6, CDC123, TBCE, BOD1, NREP, PLAA, TET1, RTRAF, SEC11A, SLC24A1, CENPI, SNX8, NMNAT2, IGF2BP1, FGF2, MYCN, MMADHC, DHX15, PFAS, FANCB, RRAS2, BCKDHB, UBE2K, TBC1D16

Column: ADVS-10-2204177-s001.xlsx-EpiHR_signature-EpiHR_signature
Caption: Supplemental Table 6  Click here for additional data file
Genes (48): FA2H, LAMB3, PTPRH, KRT80, LMO7, SLC44A4, SMAD3, RHOF, CD55, INAVA, MUC13, PDZK1IP1, TMPRSS2, SERINC2, CRB3, ITGB4, RIOK3, ITGA3, CXCL16, JUP, ADAM9, MYOF, EZR, CDA, MYH14, CYP3A5, EPS8L1, GPRC5A, TINAGL1, AHNAK, EMP1, USP53, PLEC, PCDH1, CAMK2N1, SEMA3B, LAMC2, TSPAN1, EFNB1, C19orf33, RNF103, CEACAM1, SDCBP2, TNFRSF21, MISP, TMBIM1, FLNB, RRAS

Column: ADVS-10-2204177-s004.xlsx-Table_2-Table_2_Primers_for_sgRNA_sequences_and_qRT-PCR
Caption: Supplemental Table 1–4  Click here for additional data file
Genes (25): BBLN, CCDC85B, GPX1, CLIC4, CST3, YDJC, RPS12, EXOSC8, STMN1, HM13, EXOSC9, SNCG, GRN, RPL18, LTBP3, GFER, IGFBP6, CDC37, RPL36, MIB2, LGALS3BP, SKA2, H2AZ1, PTTG1, DUSP5

Column: ADVS-10-2204177-s003.xlsx-NvsG_up-391_DEGs
Caption: Supplemental Table 5  Click here for additional data file
Genes (324): KIF1C, IFITM3, S100A2, FKBP2, CLEC11A, DVL1, CXCL16, RPS20, MT1E, CLDN4, TMEM184B, UBL5, NPDC1, EEF1D, YIPF3, RPS28, EPHA2, SCAND1, KLK7, RPS29, MAP2K2, VAT1, PLAU, ORMDL2, TMEM205, GABARAP, MIF4GD, RPS27, MAP1LC3B2, TRAPPC5, DMAC1, IFI6, CCND1, FAM50A, TIMP1, H1-2, NAA38, B2M, MISP, ARLN, MAMDC2, CD151, RPL39, METTL27, AREG, KRT18, MYC, RAB25, MIMS2, RPS18, RRBP1, SH3BGRL3, RPL35A, RPS24, CST6, ERICH1, DYNLRB1, RPL35, ETHE1, ELOB, SMIM26, DPP7, KLK8, KRT19, RPL13, METTL26, CHID1, COMMD6, CHMP1B, IMP3, POLD4, KRTCAP2, PHPT1, RPS15A, NCOR2, PMAIP1, NEK9, IER3, RPL41, B4GALT5, SERTAD1, SSR4, LGALS3BP, PEA15, YDJC, FAM89B, XPC, HLA-B, SFN, RPL36, NDUFAF3, IRAK1, RPL10, TMEM59, TMEM256, ROMO1, HES4, RPL36A, NICOL1, NINJ1, CST3, SAMD4B, RPLP1, RPS27A, TSPO, RPL18, FIS1, RPS17, OPTN, RPS21, PINK1, RGS10, H2BC12, COX14, CRIP1, MIB2, CSAG2, MAP2K3, AP1M2, ACAA1, RPL7A, RBP1, BOLA2B, BIK, CD44, NPW, FHL2, ATP5ME, CCDC85B, RPS19, EFHD2, RBFOX2, RELA, CHURC1, SF3B5, UQCC5, TAF10, NBEAL1, NME2, GAA, ERCC1, TXNDC17, HLA-C, JUP, C1orf122, RPL32, SAT1, DGAT1, UQCR11, SLC39A4, RABAC1, PITPNA, ALDH1A3, MAP4K4, RPL22L1, GAMT, CPA4, FBXL15, LTBP3, RPL11, RPS13, IGFBP6, MICOS13, ATF3, AKAP12, CD59, SNCG, RPS11, GUK1, TMED3, CCNB1IP1, AP3D1, CSAG3, RPS5, TUBB3, CDC37, TPT1, CTSA, RPL27A, VAMP8, DUSP4, SERPINB1, RPSA, CDK11B, ADIRF, SLC2A1, RAB13, SLC16A5, RPL30, ATOX1, CDIPT, RPL34, RPS10, EXOC7, PDLIM1, SDC4, PROCR, NDUFB1, STN1, RPS16, DDRGK1, PLCD3, NDUFAF8, CAVIN1, IL18, BBLN, RPL8, CDA, BEX2, PSENEN, FMC1, ISG15, RNF167, CRABP2, IDH3G, C11orf68, CLUH, CYBA, MT2A, SUPT4H1, IFI27L2, HLA-A, TRIM7, SLC52A2, TMEM120B, TUSC2, PPP1R14B, RPL23A, SDSL, WBP1L, METRN, JUND, TIMP2, IFI30, C19orf33, GDF15, APOBEC3C, C18orf32, PSMB10, RTN4, CDKN1A, TMBIM1, MSX1, CTSD, RHOD, AK1, RNASET2, RPS12, ATP6V0C, CRIP2, CLDN7, ANXA11, RTL8A, ISYNA1, RNF181, FBXO2, RHOF, NOP53, PLEC, SHISA5, GNB2, S100A11, UBA52, RNASEK, RPSA2, CPNE7, SSR3, RPL26, DPM3, FAM174C, RPL37A, SERPINB5, RPL28, RPL21, MKNK2, SLC25A22, GSN, BOLA2, APRT, SELENOM, NSMF, ZNFX1, RPL31, SQSTM1, RPS27L, TLE5, CCDC57, GPR108, HM13, MYH9, VPS28, CAPNS1, FAAP20, GPX1, RAC2, PFDN5, BTG1, GPRC5A, ZNF593, RPL13A, CCDC25, TIPARP, ASS1, TRIP6, HMOX1, GFER, CUX1, S100A6, CHCHD10, PRSS3, OST4, PSMG4, ABHD14B, PSAP, S100A13, RHOC, RPL37, RPL12, CD81, AGTRAP, FXYD5, RPLP2, GRN, S100A4

Column: ADVS-10-2204177-s003.xlsx-NvsG_down-118_DEGs
Caption: Supplemental Table 5  Click here for additional data file
Genes (114): SNRPA1, SDHD, TSEN15, PSIP1, TUBA1B, FH, TMEM38B, RFC2, PPA2, TYMS, UBE2C, LIN7C, API5, RRM1, NOL11, H2AZ2, MCM4, CENPN, TK1, KNSTRN, CCNB1, TCEA1, RIOK2, CSE1L, DDX3X, SKA2, UBE2T, CKS2, DDX39A, PTGES3, BZW1, GMPS, ANP32E, HMGN3, KIF22, GINS2, TMX1, ASNS, SRSF7, FEN1, ACTL6A, CEP20, CHORDC1, H2AZ1, SRSF3, BRIX1, CDC20, NSMCE4A, UCHL5, LRR1, THOC3, CBX3, TIPIN, ABCE1, MTERF3, GEMIN2, PUM3, MRPL39, G3BP1, RFC4, CACYBP, CDCA4, PXMP2, STMN1, HNRNPR, DTYMK, CALM2, KDM1A, KPNA2, SLBP, HAT1, PRDX3, BUB3, RANBP1, MAD2L1, EFTUD2, RBMX, SFXN1, PSAT1, HNRNPU, HMGB1, SMIM30, TFDP1, CLIC4, SNRNP40, EXOSC8, DNAJC9, GPN3, RBBP7, PPID, RPP30, ISOC1, TCP1, ARL6IP1, CYB5B, MCMBP, MCM3, GART, HNRNPH1, EIF4G2, PRPF38A, MCM7, CNOT9, EXOSC10, WTAP, SAAL1, NUP37, UMPS, ASF1A, USP10, EXOSC9, ATPAF1, HMGN2, SNRPA

Column: ADVS-10-2204177-s003.xlsx-PvsG_up-51_DEGs
Caption: Supplemental Table 5  Click here for additional data file
Genes (50): YDJC, CCDC85B, EXOSC5, MRPL12, SSNA1, TSPO, SERTAD1, LGALS3BP, DDX49, DDIT4, CST3, RPS28, MAF1, HM13, CHID1, GPX1, MAP2K2, BSG, MRPS12, CHLSN, RPL8, CDC37, SLC16A5, CDC34, SNCG, LTBP3, RPL36, RNF126, MT1E, BBLN, RPS12, KRT19, CCDC57, EIF3G, SCAND1, ISOC2, MRPL54, GRN, ASS1, RPL18, WDR18, GFER, GAMT, ATP5F1D, KRT8, ISYNA1, NINJ1, MIB2, PTOV1, ABHD14B

Column: ADVS-10-2204177-s003.xlsx-PvsG_down-34_DEGs
Caption: Supplemental Table 5  Click here for additional data file
Genes (34): GEMIN2, IFT25, GGCT, STMN1, CMC2, MPC2, KNSTRN, CMC1, UNG, UBE2T, BTG3, PXMP2, ISCA2, H2AZ2, IMMP1L, DUSP5, CKS2, EXOSC9, UBE2C, EXOSC8, NR2F2, RDX, TMEM14A, H4C3, H2AZ1, COX17, PTTG1, CLIC4, SMCO4, CKLF, LSM5, RBBP7, HINT2, BLVRA

Column: ADVS-10-2204177-s003.xlsx-NvsP_up-239_DEGs
Caption: Supplemental Table 5  Click here for additional data file
Genes (188): CLEC11A, PHF23, NDUFB1, YBX1, KHNYN, MYC, RBP1, CAPNS1, KIF1C, NFE2L1, WBP4, MAP1LC3B, IER3, TBC1D1, NBDY, USP36, UQCC5, MSANTD3, TPT1, C1orf122, CST3, HLA-C, RFLNB, CDK6, RPS27, PPP2R2A, ACYP1, TMEM256, ESYT2, JUND, CLDN7, HINT1, RPL36A, SERTAD2, POLD4, UBL5, FOXO3, KLK8, IFITM3, AKAP12, IFI6, GDF15, MSX1, HERC2, SPTBN1, MAN1A2, MAP4K4, PERP, MRPL33, CYSTM1, AREG, UBE2R2, C19orf33, TMEM205, YIPF3, TRIM25, COMMD6, S100A11, REEP5, IFI27L2, CTBP2, ARLN, GADD45A, PMAIP1, ERICH1, ARIH1, NEK9, SMURF2, CHST15, CUX1, NSMF, NPDC1, PCBP1, MAP1LC3B2, B4GALT5, ZNF664, SAMD4B, KLK7, RALBP1, SELENOM, CXCL16, VAMP8, MCFD2, GPRC5A, RPL34, SFN, PLCD3, CD151, S100A10, HLA-A, CAMLG, FXYD5, DBNDD2, CHCHD10, MIMS2, CSAG2, C18orf32, WASF2, CCNI, TIMP2, MKNK2, RPS21, SERPINB5, KDSR, FBXO2, OCIAD2, PINK1, CDKN1A, S100A14, CEBPB, ITPR3, TAF10, PITPNA, RPS12, ATF3, RABAC1, RTN4, SERPINB1, PSMG4, DUSP5, H2BC12, ISG15, RNF181, TMEM59, MT2A, NCOR2, PEA15, NR2F2, ARF3, C11orf68, TRIM7, RB1CC1, S100A6, RGS10, CERS2, DSG2, NPC2, H1-2, SERF1B, RUSC1, SAT1, ADIRF, CD59, IRAK1, MYH9, UBA1, DVL1, TLE5, TJP1, BTG1, RNASEK, PDLIM1, PLEC, CD81, CPA4, METTL27, TRIP6, RPSA2, ROMO1, B2M, PRSS3, SMIM26, TIMP1, ATOX1, ZMAT2, ORMDL2, DYNC1H1, OPTN, HLA-B, SSR4, CTDNEP1, DUSP4, GNAS, BIK, RRBP1, SOX9, CDA, MAMDC2, IL18, VAMP2, S100A2, PPIC, LUZP1, KRT19, FHL2, MYO6, ZBED11, GABARAPL2

Column: ADVS-10-2204177-s003.xlsx-NvsP_down-40_DEGs
Caption: Supplemental Table 5  Click here for additional data file
Genes (37): BRIX1, CHLSN, NIPSNAP2, TOMM40, CYC1, PRMT1, CDC20, CHORDC1, PPID, CYB5B, GART, SDHD, HMGN2, U2AF1, PMPCA, MRPL12, KPNA2, C1QBP, GRWD1, CCNB1, XAB2, SNRPA, TOMM22, MRPL1, DDX39A, WDR18, FASTKD4, CEP20, RCC1, PUF60, EXOSC10, KIF22, CFL1, SAFB, STIP1, MRPL38, SNRNP40

Column: ADVS-10-2204177-s003.xlsx-NvsS_up-363_DEGs
Caption: Supplemental Table 5  Click here for additional data file
Genes (297): FXYD5, HLA-B, BIK, SH3BGRL3, CAPNS1, POLR2A, C1orf122, DUSP5, NINJ1, GFER, RPS2, AP3D1, IFI30, RPS19, IFITM3, RPLP0, RPS24, JMJD8, MT2A, ATOX1, GNAI2, PINK1, UBXN1, DYNLRB1, NDUFB7, EIF3G, DPP7, RHOD, RPL26, RPS25, FKBP2, IFI27L2, NOP53, RBFOX2, RPS5, RPS13, KLK7, HES4, PRSS3, CAPG, MIB2, GADD45A, TUBB3, ASS1, IGFBP6, CCND1, REX1BD, GAA, RPL35, C19orf33, VAMP8, CIRBP, MAP2K2, UBL5, ETHE1, YDJC, ISYNA1, HDGF, SERTAD2, RPL10, RPS23, DVL1, CD59, RPS8, CDA, GUK1, RPS3, RAB13, RPL8, UXT, MAP2K3, SCAND1, S100A11, NACA2, NSMF, LGALS3BP, MT1E, RBP1, GDF15, TCF25, TAF10, RPS18, PTMS, HLA-C, RPS15, RPS27, RPL37, TMSB10, COMMD6, CRIP1, VPS28, POLD4, FAAP20, BCL7C, FBXL15, ZNF593, CSAG2, FAM50A, MRPS12, RPS15A, MRPL52, COX7C, TMED3, NAA10, SFN, CCDC85B, SDC4, MZT2B, FBXO2, FHL2, CLUH, RPL14, FLNA, RPSA2, RPL11, PITPNA, CD151, TPT1, NICOL1, RPL18, RNF181, RPL18A, PLCD3, YIPF3, TIMP1, RPS28, RPL29, EPHA2, PAXX, FASN, RAC2, RPL22L1, EIF2AK4, RPL24, SLC25A22, METRN, S100A13, MIF4GD, SERTAD1, CTSD, TMEM120B, RAB25, NCOR2, RPS21, FAM89B, CLPP, GSN, RPL28, IFITM1, RHOF, HMOX1, PFDN5, RPL30, TKT, SLC52A2, NPDC1, KLK8, RPS20, CDK6, GPX1, RPL23A, ATP5MC2, CLEC11A, RBM15B, RPL32, H1-2, H2BC12, RPL37A, USP36, COX14, RPL7A, PLEC, RPS16, NENF, LTBP3, BOLA2, SAMD4B, RHOC, MAMDC2, CPNE7, TLE5, B4GALT5, DGAT1, CST6, RPL36, TMEM256, KRT19, HRAS, ARF3, KIF1C, CDC37, RPS11, TSPO, EFHD2, GTF2F1, CTDNEP1, SLC7A5, RPL27A, UQCC5, UBA52, ATF4, RPL13A, BOLA2B, TCF3, ROMO1, NME2, TIMP2, SELENOM, C11orf68, IER3, JUND, ANXA11, CCDC57, MYC, RPL21, CHCHD10, RALBP1, CD81, RPL41, AKAP12, MYL6B, MSX1, RPL39, MYH9, RPS14, RPS27A, S100A2, TRIP6, CYBA, PHPT1, RNASEK, RPL36A, TMEM184B, RPSA, NPW, EEF1D, OST4, ADIRF, RPS12, HLA-A, RPL12, RFLNB, S100A6, RPL35A, CHURC1, CDC34, CST3, RPS17, PPP1R14B, ISG15, SAT1, RPL17, GNB2, CDKN1A, CUX1, PMAIP1, IRAK1, ANKRD11, SLC4A2, JUP, BRAT1, RPS29, RPLP1, TOMM7, SMIM26, BBLN, FAM174C, RPLP2, NR4A2, CRIP2, RPL23, ZNF770, RPL13, RPL34, ATF3, VAT1, ABHD14B, ERICH1, NBEAL1, ERCC1, RABAC1, SLC16A5, RPS10, RGS10, RELA, IFI6, RPL22, NDUFB1, VAMP2, RPL31, RPL38, SSR4, PRXL2B, MT1X, METTL27, DYNC1H1, TMEM205

Column: ADVS-10-2204177-s003.xlsx-NvsS_down-52_DEGs
Caption: Supplemental Table 5  Click here for additional data file
Genes (50): UMPS, CLIC4, BROX, PSMD10, ANXA1, CKS2, SFXN1, GPN3, H2AZ1, CACYBP, KPNA2, EIF2S1, EIF4E, CALM2, TMA16, PPA2, CYB5B, TMED2, SUMO1, HAT1, G3BP1, SNRNP40, SFR1, MTERF3, BRIX1, UAP1, CFL2, CHORDC1, UBE2V2, MRPL39, SMIM30, SDHD, VPS26A, EXOSC8, ARL6IP1, WTAP, PDCD10, SRP9, TMX1, UTP11, CCNB1, ISOC1, STMN1, IDI1, HMGN2, IDH3A, PRDX3, CAPZA1, NOL11, MCMBP
